Source: Rummagene, which extracts columns of genes from supplementary tables. Genes are given as human symbols even where the study used another organism, and not in the table's order.

Genes (102): ACAN ADGRE1 ADGRE2 ADGRE3 ADGRE5 AGRN ATRAID BCAN CD93 CELSR1 CELSR2 CELSR3 CFC1 CFC1B CNTNAP5 CRB1 CRB2 CRIPTO CRIPTO3 CUBN DLK1 DLK2 DLL1 DLL3 DLL4 DNER EDIL3 EFEMP2 EGF EGFL7 EGFLAM EYS F12 F7 F9 FAT1 FAT2 FAT3 FAT4 FBLN1 FBLN2 FBLN5 FBLN7 FBN1 FBN2 FBN3 HABP2 HGFAC HSPG2 JAG1 JAG2 LRP1 LRP1B LTBP2 MALRD1 MEGF10 MEGF11 MEGF6 MEGF8 MMRN1 NAGPA NBPF26 NCAN NELL1 NID2 NOTCH1 NOTCH2 NOTCH2NLA NOTCH2NLB NOTCH2NLC NOTCH3 NOTCH4 NTNG2 PAMR1 PEAR1 PLAT PLAU PROC PROZ RELN SCARF2 SLIT1 SLIT2 SLIT3 SNED1 STAB1 STAB2 SUSD1 SVEP1 TENM1 TENM2 TENM3 TENM4 THBS3 TIE1 UMOD UMODL1 VASN VCAN VWA2 VWDE WIF1
Column: molecules-30-01470.nxml-Table_1-Gene_Name

Genes (48): ADAMTS1 ADAMTS10 ADAMTS12 ADAMTS13 ADAMTS14 ADAMTS15 ADAMTS16 ADAMTS17 ADAMTS18 ADAMTS19 ADAMTS2 ADAMTS20 ADAMTS3 ADAMTS4 ADAMTS5 ADAMTS6 ADAMTS7 ADAMTS8 ADAMTS9 ADAMTSL1 ADAMTSL2 ADAMTSL3 ADAMTSL4 ADAMTSL5 ADGRB1 ADGRB2 ADGRB3 C6 CCN1 CCN2 CCN3 CCN4 CCN5 CCN6 CFP CILP2 HMCN1 ISM1 PAPLN SEMA5A SEMA5B SPON1 THBS1 THBS2 THSD1 THSD4 THSD7A THSD7B
Column: molecules-30-01470.nxml-Table_2-Gene_Name

Genes (16): COL26A1 EGFL7 EGFL8 EMID1 EMILIN1 EMILIN2 EMILIN3 MEGF10 MEGF11 MEGF6 MMRN1 MMRN2 PEAR1 POSTN TGFBI UMODL1
Column: molecules-30-01470.nxml-Table_3-Gene_Name

Paper: PMC11990869
